Source: Rummagene, which extracts columns of genes from supplementary tables. Genes are given as human symbols even where the study used another organism, and not in the table's order.

Genes (821): ABCA12, ABCD2, ABCE1, ABCG1, ABHD14B, ABL2, ACADVL, ACSL4, ACSM5, ACTN2, ACTN3, ADGRE2, ADIG, ADIPOQ, ADIPOR2, ADNP, ADORA1, ADRB1, AGER, AGK, AGL, AGO4, AHI1, AKAP6, AKR1C2, AKT1, AKT2, ALDH1A1, ALDH3B1, ALDOB, ALKBH1, ANGPTL3, ANKRD6, AP4S1, APLN, APLNR, APOBEC3G, APOBR, APOE, APOL2, ARC, ARF1, ARG1, ARHGAP5, ARHGEF10, ARHGEF28, ARHGEF7, ARRB1, ARSB, ASIC1, ASPM, ATF4, ATG4A, ATM, ATMIN, ATP1A1, ATP1B2, ATP2B4, ATP5F1B, ATP5F1C, ATP6V1E1, ATP6V1G3, AXIN2, BAG3, BAG6, BAIAP2L1, BAK1, BBS4, BCL2, BDNF, BIRC2, BLOC1S2, BMI1, BMP2, BMP4, BMP5, BMP6, BMP7, BMPR2, BOK, BPNT2, BRAT1, BRCA1, BRSK1, BTK, BUB3, C1QTNF12, C1QTNF4, C6, CACTIN, CADM1, CALB1, CALM1, CALM2, CAMK2N1, CAPN1, CASK, CASP8, CASP9, CASQ1, CATSPER3, CAVIN3, CCL15, CCL21, CCL23, CCL5, CCNB1, CCNP, CCR1, CCR5, CCR7, CCT3, CCT6A, CD109, CD200R1, CD276, CD74, CDC42EP1, CDC42EP4, CDH1, CENPX, CHAMP1, CHMP3, CHRNA3, CHRNA6, CHST11, CIRBP, CLASP1, CLCF1, CLPS, CLU, CNOT3, CNR1, CNTF, CNTNAP2, COL8A2, COMT, CPNE5, CPNE9, CPT1A, CRABP2, CREB3L1, CRH, CRHR1, CRLS1, CRMP1, CRNKL1, CSNK1A1, CSNK1D, CST2, CTAGE9, CTDSPL2, CTLA4, CTNNB1, CTR9, CTSH, CTSK, CXADR, CYB5R3, CYLD, CYP1A1, CYP2D7, DAB2IP, DAXX, DCK, DCST1, DCSTAMP, DCX, DDO, DDX39B, DDX3X, DEGS2, DGKK, DHRS7C, DHRSX, DKK1, DLG3, DLG4, DLX2, DLX6, DMRT1, DNAH11, DNAJC19, DNAJC3, DNMBP, DOCK5, DRAXIN, DRD2, DRD3, DRD5, DROSHA, DTX1, DUOX2, DUSP28, DUSP3, DUSP6, DVL2, DYNC1I1, DYNLL1, DYRK1A, EAF2, ECHDC2, ECSCR, EDN3, EFNB2, EGR2, EHD3, EIF2AK2, EIF2S2, ELANE, ELFN2, ELOVL3, EMX1, ENDOG, ENG, ENY2, EPHB1, EPS8, ERAL1, ERBB2, ERCC5, ERO1B, ERP29, ESRRA, ETNPPL, EZH2, F2, FA2H, FAAH2, FABP4, FAM170B, FANCF, FBP1, FCER1G, FCN1, FCRL3, FES, FGF12, FGF18, FGF2, FGF20, FGF6, FGFR2, FHIT, FHOD3, FIGNL1, FIS1, FKBP5, FLNB, FLOT2, FMN1, FMN2, FOLR3, FOXF1, FOXG1, FOXO1, FOXS1, FRAT2, FRMD7, FSCN2, FSHB, FTL, FYN, GABRB3, GADD45B, GAL, GALR1, GART, GAS6, GATA2, GATA3, GATA5, GATA6, GDAP1, GDF7, GDI1, GDNF, GFUS, GHRHR, GHRL, GIPR, GJB1, GK5, GLI3, GLRA1, GNA14, GNAS, GNB1, GNMT, GOLPH3, GORAB, GOSR2, GPAM, GPR149, GPR32, GPX1, GPX2, GRIK2, GRIN1, GRIN2A, GRIP1, GRM7, GSDME, GSN, GSTA2, GSTM2, GSTO1, H1-8, H2BC11, H3-3B, H3-4, H3C15, H3C3, H4C1, H4C11, H4C5, HAMP, HAUS5, HAVCR2, HBA1, HCRT, HDAC7, HEATR1, HEATR5A, HECTD2, HEG1, HES5, HEXB, HEY1, HIPK1, HIPK4, HK1, HLA-DQB1, HLA-E, HLX, HMCN1, HMGCS1, HMSD, HOXB1, HOXC5, HPCA, HPX, HRAS, HSPA1A, HSPG2, HTRA2, ID2, IDE, IFNA5, IFNE, IFT52, IGF1, IGF2, IGSF9, IL13, IL18, IL1B, IL33R, IL36G, IL36R, IL36RN, IL6, IL7, IL7R, ILK, IMMP2L, INAVA, INHBA, INSIG1, INSL3, INSRR, IRF2, IRF4, ISL1, ITGA7, ITGB2, IVD, JAK2, JAML, JCAD, KASH5, KAT14, KAT2A, KCNC1, KCNC2, KCNH4, KCNIP2, KCNS2, KDM1A, KEAP1, KIAA0319, KIF19, KIF3B, KIRREL3, KITLG, KLC2, KLF4, KLHDC3, KRT1, KRT7, KRTAP22-1, KTN1, LACRT, LAMB1, LARGE2, LARP1, LCE2A, LCE6A, LCK, LCN1, LEAP2, LGALS3, LGALS9, LIN28A, LMAN1, LMNA, LPAR1, LPAR3, LPGAT1, LRP1, LSM14A, LYN, MAD1L1, MAFB, MAGI3, MAP2K6, MAP2K7, MAPK1, MAPK10, MAPK3, MAPK7, MAPK8IP3, MAPKAPK5, MAS1, MAT1A, MAVS, MBIP, MCAT, MDC1, MDFI, MEFV, MEIKIN, MEN1, METTL1, MGST1, MGST3, MICALL2, MIEN1, MIF, MKKS, MLLT3, MMP17, MMP8, MMS19, MOAP1, MRPL21, MRPL27, MRPS26, MSL3, MTG1, MTOR, MUC20, MUL1, MYD88, MYH6, MYH7, MYOF, MYOZ2, NAGPA, NCAPG2, NCAPH2, NCOA3, NDC1, NDUFS4, NECTIN3, NEFL, NEK1, NEK2, NEUROG1, NF1, NFKB1, NFKBID, NFKBIZ, NGFR, NIPBL, NKX6-1, NLRP3, NNT, NOC2L, NPHP1, NPM1, NPPA, NR4A2, NRXN2, NUP214, OAT, OPA1, OPN5, OPRL1, OR10X1, OR1C1, OR2T34, OR8G1, OSBP, OTOA, OTOP2, P2RY12, P4HTM, PACS1, PADI1, PAK1, PAM, PAPPA2, PAQR3, PARD3, PARN, PARPBP, PCBD1, PCBP4, PCDHGA7, PCSK5, PDCD4, PDGFD, PDGFRB, PDP2, PDPR, PDXP, PEBP1, PEG10, PF4, PFKL, PFN2, PGF, PGLYRP1, PHKA2, PHOX2B, PIAS1, PIK3CA, PIK3R6, PIM1, PIM3, PINK1, PINX1, PKP2, PLA2R1, PLAGL1, PLCB1, PLCE1, PLCG2, PLEKHH2, PLK3, PLXNA1, PLXNA3, PLXNA4, PML, POLH, POLK, POU4F3, PPARG, PPP1R15A, PPP2CA, PRCP, PRELID1, PRF1, PRKAA1, PRKAA2, PRKACB, PRKAR1B, PRKCQ, PRKN, PRPF31, PRPS2, PRSS37, PSMB3, PSMB7, PSMB9, PSMC1, PSMC4, PSMD2, PSMD3, PSMD7, PTAFR, PTCHD3, PTEN, PTGER4, PTGS2, PTPN22, PTPRE, PTPRO, PTS, PVALEF, PYCARD, PZP, RAB11A, RAB35, RAB5A, RAB7B, RABL2A, RAC1, RAG1, RANBP2, RAP1B, RAP1GAP2, RAP2C, RASGRP3, RBM22, RBM26, RBMX, REG1A, RELA, REST, RFLNB, RGR, RGS2, RHOA, RILPL2, RIMS3, RND2, RNF125, RNF149, RNF186, RNF34, RNF4, ROCK2, RORC, RP1, RPA1, RPH3AL, RPL26, RPL7L1, RPRD2, RPS17, RPS25, RPS29, RPS3, RPS6KA4, RPS8, RUFY3, SALL1, SCAMP5, SCN1A, SCNN1D, SCP2, SCRIB, SEH1L, SELENON, SEMA4A, SEPSECS, SERPINA3, SERPINE1, SEZ6, SFRP1, SFRP2, SFXN4, SH3RF2, SHH, SHLD2, SHMT2, SIK1, SIRT1, SIRT3, SIX4, SKIC8, SLBP, SLC11A1, SLC12A8, SLC16A3, SLC16A9, SLC34A3, SLC38A4, SLC6A9, SLC9C2, SMAD6, SMARCA5, SMARCB1, SMO, SMPD3, SMYD1, SNAP29, SNCA, SNX10, SOCS2, SORL1, SOX10, SOX9, SPART, SPDL1, SPHK1, SPIDR, SPN, SPO11, SPTA1, SPTBN4, SPX, SRC, SREBF1, SRRM4, SRSF5, SSB, SSH3, STAB1, STAM, STAR, STAT3, STAT5A, STAT6, STOM, STOX1, STRADB, STX1A, STX4, STXBP1, STXBP3, SUMO4, SYK, SYNDIG1, SYNJ1, SYT5, SYT6, TAC4, TACR3, TANC2, TAPT1, TAS2R50, TBC1D26, TBC1D5, TBX20, TBX21, TBX3, TCAF2, TEC, TECPR1, TENM4, TENT2, TEX101, TFDP3, TGFB1I1, TGFBR2, THBS1, THBS4, THSD7A, TIMM21, TIPRL, TLE5, TLR4, TM9SF4, TMC2, TMEFF2, TMOD4, TMPRSS6, TNC, TNF, TNFRSF13C, TNFRSF4, TNFSF11, TNRC6A, TOPAZ1, TOR1A, TP53INP2, TP53RK, TPR, TRAF7, TRARG1, TRIAP1, TRIB2, TRIM71, TRIP13, TRPA1, TRPM4, TSEN2, TTL, TUT7, UBB, UBE2D3, UBE2W, UBQLN2, UCP2, UQCRB, USH1G, USO1, USP16, USP2, USP22, USP24, USP53, UXT, VEGFA, VPS13C, VPS35, VPS37B, VTN, VWC2L, WASHC2C, WDR1, WDR33, WIPF3, WIPI2, WLS, WNT10B, WNT11, WNT4, WNT5A, WNT7A, XBP1, XRCC6, XYLB, YWHAG, YWHAH, YY1, ZBED3, ZC3H12A, ZC3H12D, ZCCHC9, ZFP36, ZFP36L1, ZFP91, ZFPM2, ZNF141, ZNF335, ZNF365, ZNF385A
Column: bt-30-1-98-supple2.xlsx-GO_BP-Unnamed_154

Genes (805): AADAT, AANAT, AARSD1, ABCC8, ACADM, ACE2, ACOX1, ACOXL, ACTG1, ACTN4, ACVR1, ADAD1, ADCY7, ADCYAP1, ADD3, ADGRG3, ADIPOQ, ADM, ADORA2A, ADRA1B, ADRA2B, ADRB2, ADSL, ADTRP, AGO1, AGTR1, AGTR2, AIDA, AK5, AKR1B10, AKR1C3, AKT1S1, ALOX5, AMN1, ANK2, ANO1, ANO6, ANXA13, ANXA2, APBB1, APH1A, APOA1, APOBEC3C, APOE, ARF1, ARHGAP40, ARHGAP6, ARHGEF10L, ARHGEF2, ARL2BP, ARL3, ARL6IP1, ARRB1, ASAH2, ASB1, ASF1A, ASPG, ATCAY, ATF5, ATP1A2, ATP1B3, ATP2B1, ATP6V1F, AURKA, AURKB, AWAT1, AXL, B4GALT6, BABAM1, BACH1, BAG1, BCL2L1, BCL6, BHLHE41, BIRC2, BLM, BLOC1S6, BMP4, BMP6, BNIP3, BOLL, BPI, BTAF1, C15orf62, C3AR1, C7, CAD, CADPS2, CALB2, CALCR, CALM3, CALR, CAPG, CARD16, CARD18, CARD8, CASP10, CASP8, CASQ2, CASR, CASTOR1, CAV2, CCDC22, CCL11, CCL16, CCL2, CCL24, CCL7, CCNB1, CCNT1, CCNY, CCR6, CD244, CD27, CD274, CD28, CD4, CDA, CDC14A, CDC42EP5, CDK1, CDK5R1, CELF4, CENPQ, CERS4, CFAP69, CFC1B, CHCHD10, CHD7, CHP1, CHRNA7, CHST9, CKS2, CLASP2, CLCA1, CLEC4E, CLIC1, CLIP1, CLIP3, CLP1, CMTM3, CNOT11, CNR2, CNTF, CNTN1, CNTNAP5, COBL, COL1A1, COPA, CORO1B, CORO1C, CPT1B, CR1, CREB1, CREB3L1, CRH, CRHBP, CRHR2, CRK, CSGALNACT1, CSNK1E, CSRP3, CST1, CST3, CSTF2T, CTCFL, CTSL, CTSV, CTTN, CTU1, CUX1, CXCL10, CYB5D2, CYBA, CYP1A1, CYP2D6, CYP4A11, D2HGDH, DAB2IP, DACT1, DAZAP1, DCLK2, DCN, DCP2, DDIT3, DDX5, DHRS7C, DHX36, DHX9, DIAPH1, DLX3, DMD, DMP1, DMRT3, DNAJC15, DNAJC24, DNM2, DOC2B, DOCK2, DOCK9, DPEP1, DPY19L3, DRD3, DRD4, DSG1, DUSP18, DVL3, DYNC1I2, E2F1, ECT2, EDC4, EDEM1, EDN1, EEF1A1, EFNA1, EFNA5, EFNB3, EGF, EHD2, EHD3, EHMT1, EIF2AK1, EIF3L, ELL3, EML2, ENG, EP300, EPHA4, EPHB2, EPO, EPS15, ERCC4, ERCC6, ESRRB, ETV1, EVI2B, EZR, F11R, F2, F2R, F2RL1, FABP1, FABP7, FAM3A, FANCG, FASN, FBXW7, FCGR2A, FCGR2B, FER, FGF1, FGF12, FGF13, FGF16, FGF7, FGFR1, FGFR4, FGG, FLNC, FMN2, FMR1, FOLR1, FOSL1, FOXC1, FOXF1, FOXG1, FOXO3, FSTL4, FURIN, FYN, FZD9, G6PD, GABRG2, GALK1, GAS1, GAS6, GAST, GATA6, GCNT4, GCSAM, GDF7, GHRH, GHSR, GIP, GJA1, GJA5, GLI1, GLRA2, GNAI2, GNB1, GNMT, GORASP1, GPAM, GPER1, GPR15LG, GPR183, GPR4, GPRASP3, GRB10, GRB2, GRIK3, GRIN2B, GRIP1, GRPEL1, GSK3A, GSTA3, GZMB, H1-2, H1-8, H3C6, H4C13, H4C3, H4C4, H4C9, HASPIN, HBA2, HDAC4, HDAC9, HEXB, HEY1, HEYL, HFE, HHATL, HIKESHI, HLA-DPA1, HLA-E, HMGA2, HMGB1, HMGCS2, HMGN2, HNF1B, HNF4A, HOOK2, HOOK3, HOXB2, HOXC6, HPSE2, HSF1, HSPA1B, HSPD1, HTATSF1, HTRA1, HYAL3, ICAM2, ID2, IFNA6, IFT20, IFT54, IFT88, IGF1R, IGF2, IGFBP2, IHH, IKBKE, IL10, IL1B, IL1RAP, IL2, IL20RA, IL36G, IL6R, IL7R, ILK, ING5, INPP5E, INS, IPO9, IRF3, IRF8, IRS2, ISL1, ITGA2, ITGA6, ITGB3BP, IWS1, JAG1, JAK2, JARID2, JAZF1, JUP, KBTBD13, KCNC2, KCNH2, KCNH3, KCNIP1, KCNS3, KDM3A, KDM4B, KGD4, KIRREL3, KIT, KLHL12, KLHL13, KLHL40, KMT2D, KMT2E, KNSTRN, KRT79, KRT8, LAMA1, LAMB2, LAMC1, LAMTOR1, LCE2C, LEP, LIPT2, LMNA, LOC102724594, LPA, LPIN3, LRIG2, LRP2, LRRC4B, LRRK2, LTK, LTO1, MADD, MAFB, MAN1A1, MAP1LC3A, MAP3K1, MAP3K13, MAPK11, MAPK3, MAPK9, MAT2A, MAVS, MBD3, MC4R, MCC, MCM7, MCOLN1, MCOLN2, MDFI, ME1, MED1, MED21, MEST, METAP1, MGAT4D, MGMT, MICAL1, MID1IP1, MIF, MINPP1, MKKS, MKS1, MLLT11, MMP2, MPST, MRPL35, MRPS24, MST1R, MYD88, MYEF2, MYH9, MYL2, MYO19, MYOF, MYOG, NAA16, NANOS1, NAT8, NCF1, NDC1, NDEL1, NDFIP1, NDUFS5, NECAP1, NEDD4, NEK1, NEK2, NELFE, NF1, NFATC4, NFKBIZ, NGF, NKX2-8, NKX6-1, NLGN2, NLRP1, NMD3, NMT1, NOB1, NOG, NOS1, NOTCH1, NOTCH4, NPAP1, NPSR1, NR1H4, NR4A3, NR5A2, NRARP, NRIP1, NRP2, NSF, NUCKS1, NUDT16, NUP210L, NUP37, OGDH, OGN, OMA1, OPA1, OPRD1, OPRL1, OPRM1, OR10Z1, OR1A2, OR2T10, OR56A4, OR56A5, OSBPL8, OXSM, OXSR1, OXT, P2RX2, PABPC1L, PACSIN3, PAEP, PAIP1, PAK3, PAN3, PAQR7, PARG, PARP10, PARVG, PATZ1, PAWR, PAX2, PCDHGA6, PCK1, PDE4B, PEAR1, PFKM, PFN1, PFN4, PGLYRP1, PHF13, PHKB, PHOX2B, PIGG, PIK3C2A, PIK3CA, PIK3R1, PIN1, PINX1, PITPNC1, PKD2, PKD2L1, PKIA, PLA2G1B, PLA2G2E, PLEC, PLK1, PLK3, PLPPR1, PLXNA2, PNPO, POFUT3, POU1F1, POU4F1, PPM1B, PPM1F, PPP1CA, PPP1R37, PPP1R42, PPP1R9B, PPP2R1A, PRDX1, PREX1, PRKAA1, PRKAR2A, PRKCA, PRKCE, PRKCG, PRKCZ, PRNP, PROC, PRPSAP1, PRR7, PSIP1, PSMA8, PSMB10, PSMB4, PSMB8, PSMC2, PSMC5, PSMD10, PSMD3, PSMD4, PSMD8, PSMD9, PTH, PTPMT1, PTPN11, PTPN13, PTPN22, PTPRC, PTPRS, PYHIN1, QDPR, RAB13, RAB3GAP1, RAB3GAP2, RAB7B, RAB8A, RABL2B, RADX, RAP1A, RARA, RASA1, RASGRP4, RBFOX2, RBM46, REST, RFNG, RFWD3, RGP1, RGS16, RGS2, RGS4, RHOA, RIPK1, RNF187, RNF207, RNF6, ROBO1, RPA2, RPE65, RPS15, RPS19, RPS26, RPS9, RSPO3, RTN4, RTRAF, RUFY3, RXRA, RYR1, SBDS, SCN1B, SCNN1G, SDAD1, SDHAF4, SEC22B, SEMA3B, SEMA4C, SEMA6A, SEPHS2, SERPINA1, SERPINB12, SERPINF1, SFPQ, SFRP2, SGTB, SH2D1B, SH3BP1, SHLD1, SIAH3, SIPA1, SIRT1, SIT1, SIX1, SIX4, SKP1, SLAMF1, SLC12A5, SLC12A6, SLC16A7, SLC25A4, SLC25A5, SLC26A5, SLC35B3, SLC35F3, SLC39A11, SLC51B, SLC7A1, SLC7A11, SLC7A9, SLC9A9, SLF2, SLITRK5, SMAD7, SMO, SMPD3, SMURF1, SNAI2, SNX10, SOX17, SOX9, SPART, SPEF1, SPEM1, SPP1, SRC, SREBF1, SREBF2, SRGAP2, SRI, SRR, SRSF6, SSH2, SSNA1, STAP1, STAT5A, STAT5B, STK39, STX4, STXBP1, STXBP2, STXBP5L, SULT1C4, SUN1, SUPT4H1, SUSD4, SUV39H1, SV2A, SYF2, SYNJ2, SYT4, SYT8, SYT9, SYVN1, TARS3, TBXA2R, TCIM, TDP2, TDRKH, TEK, TENM4, TERB1, TERF2IP, TESC, TFRC, TGFB1, TGFB2, TGM2, THBS4, THRA, TLR9, TMBIM1, TMEM131L, TMEM9B, TMOD3, TNF, TNFAIP3, TNKS, TPI1, TPX2, TRAF6, TRAK1, TRAPPC2L, TRIB2, TRIM27, TRIM32, TRIM62, TRIM72, TTC28, TTK, TUBB, TUG1, TWNK, TYMS, TYW1B, UBB, UBC, UBE2N, UFL1, UNC5D, UQCRC1, USP7, UVRAG, VAMP1, VAX2, VIL1, VNN1, VPS11, VPS35, VPS41, WFDC3, WIPI2, WNK1, WNT11, WNT3, WNT3A, WNT4, WNT5A, WNT7A, WTIP, WWC3, XCL1, YTHDC2, YWHAH, ZBTB16, ZC3H12A, ZEB2, ZFP36L1, ZMYND8, ZNF365, ZNF45, ZNF501, ZSCAN4, ZYX
Column: bt-30-1-98-supple2.xlsx-GO_BP-Unnamed_155

Genes (814): AATF, ABCF3, ABR, ACACB, ACAN, ACAT1, ACE2, ACER3, ACP3, ACSS1, ACTB, ACTR3B, ACVR2A, ADAM17, ADAMTS16, ADCY8, ADCYAP1, ADGRB2, ADRA1A, ADRA2A, ADRA2B, ADRB2, ADRB3, AGER, AGO3, AGRN, AGT, AGTR2, AGXT, AIF1, AK9, AKR1B10, AKR1C1, AKR1C3, AKT2, ALDOA, ALKBH8, ALMS1, ALS2, ANK3, ANKRD11, ANXA5, ANXA6, AP3D1, APBB1, APCS, APOA1, APOA2, ARF6, ARFGAP3, ARHGAP6, ARHGDIA, ARHGEF2, ARX, ASL, ASZ1, ATP1A2, ATP4A, ATP6AP1, ATP6V1E2, ATP6V1G3, ATXN2, AUH, AURKAIP1, AURKB, AUTS2, AWAT2, B2M, B4GALT5, BAD, BCL2, BCL2L2, BECN1, BGLAP, BGN, BHLHE40, BHMT, BID, BIRC3, BMP2, BMP5, BMPER, BMPR1A, BRAF, BTBD3, BTK, C1QTNF1, C5, C8A, C9orf72, CACNA1C, CALB1, CALM3, CALR, CAMK2D, CAPN3, CAPZA1, CARD8, CASK, CASQ1, CAV1, CBLC, CCDC39, CCL11, CCL17, CCL25, CCL5, CCL8, CCM2L, CCN1, CCR10, CCR7, CD1A, CD247, CD28, CD300A, CD46, CDC20, CDC42, CDC5L, CDH1, CDK10, CDK5RAP1, CDK5RAP2, CDK5RAP3, CDT1, CELF4, CELSR3, CEP152, CEP97, CGAS, CHCHD4, CHMP2A, CHMP4C, CHRDL1, CITED1, CLASP1, CLASP2, CLCA4, CLCN1, CLIC2, CLIP3, CMKLR1, CNGB1, CNOT6, CNTN1, CNTROB, COA8, COL1A2, COLQ, COP1, COX10, CPNE9, CPT2, CRB2, CRHR1, CRIPT, CRK, CRLF3, CRYL1, CSF2, CSNK2A1, CSRP3, CST2, CST4, CT45A3, CTAGE1, CTBP1, CTDSP1, CTNNA1, CTNNB1, CTSV, CTSZ, CUBN, CUX1, CWC27, CX3CL1, CXCL12, CXCL9, CYBA, CYP1A1, CYP26B1, CYP2E1, CYP7A1, DAB2IP, DAPK3, DAZ3, DCD, DCLK1, DCTD, DDA1, DDHD1, DDRGK1, DDX39B, DEFA1, DEFB114, DERL1, DFFA, DLK2, DLL1, DLX5, DMC1, DMPK, DNAJB12, DNAJC15, DNMT1, DOC2A, DOCK1, DOCK11, DOCK8, DOLK, DRC4, DRD4, DRD5, DSG2, DTX3, DUSP22, DVL1, DYNC1LI2, DYNLL1, ECPAS, EDN3, EEF1A2, EFNA5, EFNB2, EGF, EGFR, EHD3, EID2B, EIF2AK2, ELOVL3, ELOVL5, ENDOG, ENY2, EOMES, EP300, EPHA5, ERBB2, ERCC2, ERCC8, EREG, ESRRG, EXOSC3, EXT1, EYA1, EZH2, EZR, F2R, F2RL1, FAIM2, FANCA, FASTKD4, FBLN7, FBXL8, FCGR2B, FCN1, FER, FERD3L, FES, FEZ2, FEZF2, FGD2, FGF2, FGF20, FGF23, FGF8, FGFR4, FGR, FLOT2, FMR1, FNDC5, FOXF1, FOXP3, FPR1, GABRB1, GAL3ST4, GAS2, GATA3, GBA1, GBP1, GBX1, GCDH, GDF7, GDI1, GGTA1, GHRHR, GHRL, GIP, GIPR, GJA5, GLI3, GLRB, GLS, GNAI2, GNAI3, GNG12, GNG3, GORASP2, GOT2, GPR119, GPR183, GPR33, GRB10, GRM5, GRM6, GRN, GSDME, GSK3A, GSPT2, GSTA4, GTSE1, GZMM, H1-1, H1-3, H3C11, H3C14, H4C14, H4C6, H4C8, HAT1, HAUS5, HAVCR2, HBB, HDAC4, HDDC2, HERPUD1, HEY2, HIPK1, HLA-DPB1, HLA-F, HMGA2, HMGB4, HMHB1, HMOX1, HORMAD1, HOXB3, HOXC8, HRAS, HSPA9, HTRA1, HTT, HVCN1, HYKK, ICAM3, ICOSLG, ID2, IFNA7, IFT172, IFT54, IGF2, IGF2BP1, IGFBP7, IL10, IL11, IL1B, IL2, IL27, IL2RA, IL6, IL6ST, INPPL1, INTS13, IRAK1, IRF5, IRGM, ITGA2, ITGA3, ITGA5, ITGAM, ITGAV, ITGB1, ITSN1, JAG1, JCAD, JMY, JPH4, JUN, KANK2, KCNE2, KCNH1, KCNK2, KCNMB1, KDM5D, KIDINS220, KIF13B, KIRREL1, KLF9, KLHL3, KLK4, KLKB1, KMO, KMT5A, KPNB1, KRT75, KRT9, LAMB1, LANCL2, LCE2D, LEPR, LHCGR, LHX1, LHX2, LIN7B, LMO3, LMOD3, LOX, LRP1, LRP4, LRRC8C, LSM5, LXN, LYN, MACF1, MAGEF1, MALRD1, MAN2A2, MAP3K3, MAPK10, MAPK11, MAPK8, MAPK8IP2, MCM8, MDM2, ME2, MECP2, MED27, MED28, MEF2C, MEGF8, MEIOC, MET, MFSD2A, MGARP, MICB, MIS18A, MIS18BP1, MISO1, MMADHC, MMP3, MNDA, MPPE1, MPV17, MRPS15, MSH6, MSTN, MT3, MTMR3, MTMR4, MTNR1B, MUL1, MYG1, MYH10, MYH9, MYL3, MYPN, NAA20, NAA40, NAA80, NADSYN1, NAF1, NANOGP8, NANOS3, NAV2, NCF1, NCOA7, NDC1, NDUFS6, NELL1, NF1, NFE2L2, NFKB1, NFKBIA, NFKBID, NGEF, NGFR, NHERF1, NIP7, NIPBL, NKX2-5, NOS1, NPHP3, NPM1, NPRL3, NR2F2, NR4A3, NRCAM, NRP1, NRP2, NSMF, NTF3, NTRK2, NUDCD3, NUGGC, NUMA1, NXT1, OPA1, OPRM1, OR10A3, OR1C1, OR2F1, OR2T4, OR56A1, OR5T3, OR6K6, ORC1, OSBP2, OSM, OSR2, OTC, OTOF, OTOP1, OTUD4, OTUD7B, OVOL2, OXTR, P2RX2, P2RY6, PAFAH1B1, PALM, PARD3, PARP1, PAX5, PBK, PC, PCDHB6, PCDHGA5, PCF11, PCK2, PCM1, PCSK6, PCYT2, PDE4D, PDGFA, PER2, PEX19, PFN3, PFN4, PGF, PGM5, PHACTR4, PHKG1, PHPT1, PICALM, PIK3CG, PIK3R1, PINK1, PIP5KL1, PIPOX, PKIB, PKM, PLA2G2D, PLA2G6, PLA2R1, PLAGL1, PLCB1, PLCG1, PLEKHA2, PLEKHG2, PLPPR1, PLS1, PLXNB1, PLXNB2, PMEPA1, PML, PNKD, PNKP, PNPLA2, PNPLA7, POGZ, POMC, POU3F2, POU4F3, PPM1A, PPP1CB, PPP1R15A, PPP1R15B, PPP1R9B, PPP2R1A, PPP2R5B, PRC1, PRICKLE1, PRIMPOL, PRKAA1, PRKAA2, PRKAR1A, PRKAR2B, PRKCD, PRKD1, PRKN, PRPF19, PRPSAP2, PSD3, PSMB9, PSMC1, PSMC3, PSMC6, PSMD4, PSMD5, PSMD9, PTBP1, PTH1R, PTK2B, PTPRN, PYGO2, PYHIN1, RAB11FIP5, RAB3D, RAB3GAP2, RAB40AL, RAB7B, RAB8B, RABL2A, RAC1, RAP1A, RAP1B, RAP2A, RARB, RARRES2, RCC1, RCHY1, RCOR1, RDH14, RECQL4, REST, RGS4, RHO, RHOB, RHOQ, RIF1, RIGI, RIMS1, RIPK2, RIPOR1, RNASEL, RNF157, RNF207, RNF40, ROCK1, ROPN1L, RORA, RORB, RPA3, RPS10, RPS21, RPS27, RRN3, RUFY3, RUNX3, RXFP2, RXRB, RYBP, RYR3, SAV1, SAXO1, SBNO2, SCN2A, SCN3B, SEC23IP, SEC61A1, SEMA5A, SEPHS1, SERPINA1, SESN1, SETD1B, SETD7, SFRP1, SGSM2, SHANK2, SHH, SHLD1, SHQ1, SIGIRR, SIN3A, SIX1, SKP1, SLC11A1, SLC13A4, SLC24A2, SLC25A5, SLC28A3, SLC36A4, SLC38A2, SLC41A1, SLC61A1, SLC6A15, SLC6A4, SLC7A2, SLC9C1, SLITRK4, SMAD4, SMC3, SMO, SNAI1, SNAI2, SOBP, SOCS5, SOD1, SORCS3, SORT1, SOX15, SOX6, SOX9, SPART, SPATA18, SPINK13, SPINK6, SPPL2B, SPTBN5, SRC, SREBF2, SRF, SRPK3, SRSF1, SRSF7, STAT1, STAT5B, STOM, STOML2, STX17, STXBP1, STXBP2, STXBP3, SULT1E1, SUPT5H, SUPT6H, SYT11, SYT7, TAB3, TAL1, TAOK1, TARDBP, TBATA, TBK1, TBX21, TCF21, TCF7L2, TECRL, TF, TGFB1, TGFB2, TGFB3, TGFBR2, THBS1, THRB, TLN1, TM7SF2, TMEM100, TMEM101, TMEM102, TMOD2, TMSB4X, TNFRSF1A, TNFRSF21, TNFRSF8, TNFSF18, TNIK, TNN, TOMM20L, TOPAZ1, TP53, TP53BP1, TPH2, TPR, TRIM11, TRIM58, TRIM71, TRPM5, TRPV4, TXNRD1, TYRO3, UBA52, UBASH3B, UBE2B, UBE2J1, UBE2V1, UQCRC2, URM1, USP47, VAMP2, VAMP7, VASH1, VAV1, VEGFA, VPS4A, VPS4B, VPS51, VSIR, VSNL1, WBP2, WEE1, WIPF3, WNK1, WNT2B, WNT3A, WNT4, WNT5A, WNT7A, WNT9B, WRAP53, WTIP, WWC1, XIRP1, XPO5, XRN1, YWHAQ, YWHAZ, ZBED3, ZCCHC4, ZDHHC21, ZFP36L1, ZFP42, ZMIZ1, ZNF423, ZNF580
Column: bt-30-1-98-supple2.xlsx-GO_BP-Unnamed_156

Genes (822): ABCC8, ABCD2, ABR, ACACA, ACAT1, ACAT2, ACER1, ACSL1, ACSM2A, ACVR1, ACVRL1, ADAMTS1, ADCY7, ADGRB1, ADGRG1, ADGRG6, ADIPOR1, ADIPOR2, ADM, ADORA1, ADRB2, ADSS2, AFF2, AGA, AGER, AGO3, AGO4, AGT, AGTR2, AIRE, AK5, AKR1C1, AKR1C2, AKR7A2, AKT1S1, ALCAM, ALDH7A1, ALDOC, ALG10B, ALOX12, ALOX15, AMN1, ANAPC2, ANO6, ANXA1, AP1AR, AP3B1, APBA1, APBB2, APLNR, APOA2, APOA4, APOBEC3G, APOC1, APOL1, APPL1, ARAP1, ARF1, ARG1, ARHGDIB, ARHGEF12, ARID1A, ARL8A, ARPIN, ARRB2, ASCL1, ASNS, ATF6, ATP1A2, ATP4B, ATP5IF1, ATR, ATXN1L, AURKB, B3GAT3, B4GALT1, B9D1, BAD, BAG6, BAIAP3, BAP1, BARHL2, BCL11B, BCL2, BDKRB1, BECN1, BFSP2, BLOC1S1, BMP2, BMP4, BMP7, BMPER, BMPR2, BOD1L1, BPNT2, BRAF, BRINP1, BTG2, C1QBP, C1QTNF2, C5AR1, C8B, CAB39, CABIN1, CACNA1D, CACNB3, CALB2, CALM2, CAPN2, CAPZA2, CARD11, CASP1, CASP3, CASR, CATSPER4, CAV1, CBR4, CCL11, CCL18, CCL21, CCNT2, CCR3, CCR8, CD109, CD1B, CD28, CD300LB, CD80, CDC25A, CDC6, CDCA2, CDK1, CDY1, CELSR2, CEP120, CEP72, CHM, CHMP2B, CHRNA9, CITED1, CLASP1, CLCN2, CLEC4E, CLEC5A, CLNK, CLTC, CLTRN, CNIH2, CNN1, COL12A1, COL1A1, COL2A1, COPB1, COPS5, CORO1A, COX5A, CPLX3, CPNE9, CREB3L2, CRH, CRHR2, CRIPTO, CRK, CRKL, CRP, CSGALNACT1, CSNK2A2, CST4, CST5, CT45A5, CTBP1, CTNNA2, CTNNB1, CTNNBIP1, CTSG, CUL1, CUX2, CXCL6, CYLC1, CYP1A2, CYP2F1, CYP8B1, DAAM2, DAB1, DAB2IP, DAZ2, DCUN1D3, DDRGK1, DEFA3, DEFB118, DENND1A, DGAT1, DGKI, DHX36, DIXDC1, DKK1, DLL4, DLX5, DLX6, DMAP1, DMBX1, DMXL2, DNAAF6, DOCK11, DOK1, DOP1B, DRD2, DRD5, DROSHA, DSC1, DTX1, DTX3L, DUSP1, DUSP22, DVL1, DYSF, E2F1, ECH1, ECM1, EED, EFNA1, EFNB2, EGF, EGR3, EHD3, EIF2AK3, EIF2AK4, EIF4E, ELOVL1, ELOVL7, EMD, ENDOG, ENPP1, EP400, EPAS1, EPB41L3, EPHA2, EPHA3, EPHA7, EPHB2, EPHB3, EPPK1, EPS8L2, ERBB3, ERBIN, ERCC3, ERN1, ESR1, ETFBKMT, EXOSC1, EXOSC2, EXOSC9, EYA2, EZR, FAM9A, FANCD2, FAP, FAT1, FBLN1, FBXL14, FBXL20, FBXW7, FCGR3B, FCRL3, FDXACB1, FES, FEZ1, FGD5, FGF10, FGF21, FGF4, FGF6, FGF9, FHL1, FHL3, FIGN, FKTN, FLT3LG, FOLR1, FOXH1, FOXJ1, FOXL2, FPR2, FTSJ1, FYRD1, FZD1, GALNT7, GAS6, GATA3, GATA4, GBP1, GBX2, GCH1, GCLC, GFAP, GFI1, GGCX, GHSR, GIGYF2, GIPR, GLRX, GLRX5, GLUD1, GNAO1, GPC3, GPI, GPR3, GPR35, GPS1, GPSM3, GPX6, GRB10, GRB14, GRB2, GRHL1, GRIK4, GRIPAP1, GRK1, GRP, GSK3A, GSK3B, GSPT2, GSTM1, GSTM2, H1-4, H2BC12, H2BC13, H3C15, H3C8, H4C12, H4C2, HAUS5, HBA1, HDAC2, HDGFL3, HECW2, HFE, HGS, HIF1A, HINFP, HJURP, HLA-E, HLA-G, HMBOX1, HMOX1, HNF1B, HOMER1, HOXA5, HOXB4, HOXC9, HPCA, HPRT1, HSD17B12, HSP90B1, HSPA1A, HSPA1L, HYAL3, HYLS1, ID4, IFNA8, IGF2BP3, IGFBP1, IGSF21, IL12A, IL13, IL1R2, IL1RAPL2, IL1RN, IL2RA, IL4, IL4R, IL7, INPP5F, INS, INSIG2, IRAK2, IRF7, ISG15, ITGA4, ITGB2, ITPR1, JAG1, JPH3, JUN, JUNB, KANK1, KANK2, KCNA1, KCNB1, KCNJ11, KCNMB3, KDM4C, KEL, KIF1B, KIF20B, KIFAP3, KLHL25, KLRK1, KNG1, KREMEN2, KRIT1, KRT10, KRT76, KSR2, LAMB2, LARS1, LBP, LCE3A, LDOC1, LEF1, LEFTY2, LEP, LFNG, LGALS1, LGMN, LIM2, LIPM, LMOD1, LONP2, LOXL3, LPAR3, LPL, LRFN1, LRP10, LRP2, LRP6, LRRC26, LRRC55, LRRC8D, LRRK2, LRSAM1, LTBP1, LTF, LUC7L2, MACF1, MAN2A1, MAP2K3, MAP2K4, MAP3K13, MAP3K4, MAPK1, MAPK14, MAPK9, MARVELD2, MASTL, MED7, MEF2C, MEGF8, MEN1, MEOX1, METAP1, MGST1, MKKS, MLC1, MMD2, MMP26, MMP9, MOXD1, MPL, MRM3, MRPS11, MRPS17, MRRF, MSH6, MSX1, MTG2, MTM1, MTMR2, MTMR9, MTOR, MTPN, MYB, MYH14, MYL4, MYLIP, MYO1E, NAA60, NADSYN1, NCAPG2, NCK2, NDUFAF8, NDUFS8, NEDD4L, NETO1, NETO2, NF1, NFAM1, NFATC1, NFATC4, NFE2L1, NFKB1, NIBAN1, NKX2-1, NKX2-2, NKX2-3, NLE1, NLN, NLRC4, NLRP1, NLRP2B, NLRP3, NOG, NOP53, NOS2, NOS3, NOX1, NPHS1, NPPA, NPY, NR1H4, NRARP, NRP1, NTRK1, NTRK2, NTRK3, NUDT19, NUP107, NUP133, NUP42, NUP62, OBSL1, OGT, OR10D3, OR1A2, OR2B6, OR2T11, OR56A4, OR5T1, OR6N1, OSR2, OVOL1, OXR1, P2RX1, P2RX4, PABIR1, PACSIN1, PAIP2, PAK1, PANK4, PARK7, PARN, PARP16, PATZ1, PAWR, PAX2, PAX6, PCBP1, PCDHA7, PCDHGA4, PCM1, PCTP, PDE9A, PDGFB, PDGFC, PDPK1, PEF1, PFN4, PGLYRP1, PGR, PHF8, PHGDH, PHIP, PHKG2, PI3, PIK3R2, PIM2, PIN1, PINK1, PIWIL4, PKP3, PLA2G2D, PLA2R1, PLAAT1, PLCG1, PLCG2, PLEKHA3, PLEKHG4, PLIN5, PLK5, PLRG1, PLXNA3, PLXNB3, PNMA5, POFUT1, POFUT3, POLB, PP2D1, PPARD, PPCDC, PPP1CC, PPP1R13B, PPT1, PRDM14, PRDM16, PRDX2, PREPL, PRKAA2, PRKAR1A, PRKCA, PRKCD, PRKCE, PRKD2, PROX1, PRTFDC1, PSEN1, PSMB5, PSMC2, PSMC4, PSMD1, PSMD10, PSMD5, PSMD7, PSMG2, PTEN, PTK2B, PTPN11, PTX3, RAB1B, RAB21, RAD23B, RAE1, RANBP1, RAP1B, RAP2B, RB1CC1, RBM15B, RBM24, RBMX, RBP4, RBPJ, RECK, RELA, RELN, REN, RFPL1, RGS2, RHOA, RHOQ, RIMS1, RIOK2, RIPK1, RLIG1, RNF125, RNF212, RNF6, ROCK1, RORB, RORC, RPEL1, RPS11, RPS15, RPS24, RPS27A, RPS6KB1, RREB1, RUNX1, RXRA, RXRG, SAP18, SCAP, SCN1A, SCN2B, SCN5A, SCRIB, SDC1, SDHAF2, SDK2, SEC13, SEC61A1, SELENOM, SEMA3F, SEMA6D, SERPINA1, SERPINE1, SETD3, SETD4, SETDB2, SETMAR, SFN, SFRP1, SFRP2, SFRP5, SFSWAP, SFTPD, SGK1, SGTA, SH3GLB1, SHFL, SIRT2, SKIL, SKP2, SLAIN2, SLC11A1, SLC15A4, SLC22A13, SLC25A12, SLC25A6, SLC26A5, SLC29A1, SLC30A8, SLC33A1, SLC36A3, SLC39A5, SLC39A6, SLC44A2, SLC8A1, SLIT2, SMARCA5, SMC1A, SMC3, SMC5, SMCR8, SMYD1, SNAI1, SNCA, SNX6, SOCS3, SOD1, SOX11, SOX2, SOX9, SPATA19, SPDYA, SPIRE1, SPTBN2, SRD5A1, SRPK3, SRSF12, SRSF2, SS18L1, SSH1, SSU72, STAC, STAR, STING1, STK11, STK3, STXBP3, STXBP5L, SUFU, SULT1A2, SULT1B1, SV2C, SYBU, SYK, TAB2, TAC4, TACSTD2, TAF1, TAF11, TAF15, TATDN2, TAX1BP1, TCF3, TCTA, TEK, TET1, TEX15, TFAP2B, TFR2, TGFB1, TGFBR3, THOC1, THOC6, TICAM1, TIGAR, TLR3, TLR9, TM7SF3, TMEFF2, TNF, TNFRSF11A, TNFSF4, TNFSF8, TNNI3, TP53, TRAK1, TRAPPC12, TRDMT1, TRIAP1, TRIM11, TRIM36, TRIM40, TRIP13, TRMT1L, TRPA1, TRPV4, TSPYL5, TUBA1C, TUBA4A, UBASH3B, UBB, UBR1, UBXN10, UCK2, UFD1, UQCRB, UQCRFS1, UROC1, USP28, USP40, USP44, UVRAG, VAMP2, VAMP7, VAMP8, VANGL2, VAV2, VCP, VPS37C, WDR59, WHRN, WNT2, WNT5A, WNT7A, WNT9A, WNT9B, XIAP, XYLT1, ZBTB7B, ZFP36L2, ZNF502
Column: bt-30-1-98-supple2.xlsx-GO_BP-Unnamed_157

Paper: PMC8724844 (part 64 of 138)
